Gene lists read by software from the paper's tables and supplementary files (Rummagene). Names were converted to human gene symbols, whatever the organism studied; row order is not kept.

Genes (302): ABCA1, ABL2, ACSL1, AKR1B1, AKR1C3, ALDH2, ANKRD28, ANXA2, APEX1, AQP9, AREG, ASAH1, ATOX1, ATP1A1, ATP1B3, ATP2B1, ATP6V0B, AZI2, BCL2A1, BHLHE40, BTG1, BTG2, C12orf57, C1QA, C1QB, C1QC, C1orf162, CALM1, CALM3, CCL18, CCL3, CCL4, CCNI, CD14, CD163, CD302, CD44, CD63, CD69, CD81, CD82, CD83, CD84, CD86, CD9, CEBPD, CES1, CFD, CFL1, CHMP1B, CIRBP, CKLF, CKS2, COXFA4L3, CREM, CRIP1, CRTAP, CSF1R, CSRNP1, CST3, CSTA, CSTB, CTSC, CTSH, CTSL, CTSS, CTSZ, CXCL8, CYB5A, CYBA, CYBB, CYSTM1, DAB2, DBI, DNAJB1, DNPH1, DSE, DUSP2, DYNLL1, EEF1A1, EEF1G, EEF2, EIF2A, EIF2S3, EIF3E, EIF3F, EIF3H, EIF3M, EMP1, EMP3, EVI2B, EZR, FABP4, FABP5, FCER1G, FCGR2B, FCGRT, FCN1, FGL2, FKBP5, FLOT1, FN1, FOSB, FPR2, FPR3, GADD45B, GCHFR, GK, GLA, GLDN, GLRX, GLUD1, GLUL, GM2A, GNG5, GPR183, GPX3, GRINA, GRN, GSN, H1-10, HBEGF, HCST, HLA-DPB1, HLA-DQA1, HLA-DRB1, HMGB2, HPGD, HSBP1, HSD17B11, HSPA1A, ICAM1, IDH1, IER2, IER3, IFI6, IFITM1, IGSF6, IL1B, IL1RN, INSIG1, ISG15, ITGAX, ITGB1, ITM2B, JUNB, KDM6B, KLF6, LDHB, LGALS1, LGALS3, LGALS3BP, LGMN, LILRB4, LIMS1, LMNA, LRPAP1, LSP1, LST1, LYAR, MCOLN1, MFGE8, MGST1, MIF, MMP19, MRC1, MT-CO3, MT-ND4L, MT-ND5, MT-ND6, MT1X, MT2A, MTDH, MYADM, MYL6, NACA, NAMPT, NFKB1, NFKBIA, NOP53, NPM1, NR4A2, NR4A3, NUPR1, PAPSS2, PCBP1, PCBP2, PDE4B, PDK4, PDLIM1, PEA15, PGD, PHLDA1, PHLDA2, PIM3, PLAUR, PLD3, PLEK, PNP, PNRC1, POLR2L, PPDPF, PPIF, PRDX1, PSME2, PTPN1, PTTG1IP, QSOX1, RAB31, RAC1, RALA, RANBP2, RASGEF1B, RBM3, RBPJ, REL, RETN, RGCC, RGS1, RGS2, RHOB, RHOC, RMDN3, RPL11, RPL14, RPL22, RPL23A, RPL26, RPL28, RPL30, RPL32, RPL34, RPL35A, RPL36A, RPL37, RPL39, RPL4, RPL41, RPL5, RPLP0, RPS13, RPS14, RPS15A, RPS19, RPS21, RPS23, RPS25, RPS26, RPS27, RPS28, RPS3, RPSA, RSL24D1, S100A10, S100A11, S100A8, S100A9, SAMSN1, SCGB1A1, SCGB3A1, SEC11A, SELENOK, SERF2, SERPING1, SERTAD1, SFTPC, SGK1, SH3BGRL3, SKIL, SLC25A6, SLC2A3, SLC7A7, SOD2, SPAG9, SRGN, STAT3, TBXAS1, TCF7L2, TGFBI, THBD, THBS1, TIMP1, TKT, TMEM176B, TMSB4X, TNF, TNFAIP3, TNFSF13B, TPI1, TPM3, TPM4, TPT1, TUBA1B, TXNIP, TYMP, TYROBP, VSIG4, VSIR, WARS1, YWHAH, ZFP36, ZNF331
Column: Table2.XLSX-immune_DEGs-Unnamed_0; Table2.XLSX-immune_DEGs-gene
Caption: Click here for additional data file

Genes (589): ABI3BP, ACKR1, ACTN1, ACTN4, ACTR1A, ACVRL1, ADAM15, ADAMTS1, ADAMTS9, ADCY4, ADD1, ADGRF5, ADGRG6, ADGRL4, ADI1, ADIPOR2, ADIRF, AFDN, AHNAK, AKAP12, ALDH2, ANXA3, ANXA5, AOPEP, APOL3, APP, APRT, AQP1, ARF1, ARGLU1, ARHGAP29, ARID5B, ARL2BP, ARPC1A, ARPC5L, ARRDC2, ASPH, ASRGL1, ASS1, ATP1B3, ATP2B1, ATP5MC2, ATP6AP1, ATP6V1E1, BACE2, BAIAP2, BAX, BBLN, BCAM, BCL2L1, BMPR2, BNIP3, BRI3, BST2, BTG1, BTNL9, C1orf54, CA4, CALCOCO2, CAP1, CAPN2, CAPZA2, CARD16, CASKIN2, CAV1, CAVIN1, CAVIN2, CAVIN3, CCDC68, CCDC85B, CCL14, CCN1, CCN2, CCND1, CCND3, CCNL1, CD109, CD36, CD46, CD58, CD59, CD74, CD82, CD9, CD93, CD99, CDC25B, CDC42BPA, CDC42EP3, CDKN1B, CEBPB, CEBPD, CFI, CFLAR, CLDN5, CLEC14A, CLEC3B, CLIC4, CMIP, CMTM8, CNBP, CNKSR3, CNOT8, COL18A1, COL4A1, COL4A2, COMMD6, COTL1, COX7A1, CRIP1, CSRNP1, CST3, CTDSP1, CTSD, CTSH, CTSL, CTTNBP2NL, CX3CL1, CXCL12, DAAM1, DAZAP2, DDX21, DEPP1, DIPK2B, DNAJC1, DOCK4, DOCK9, DPYSL3, DUSP1, DUSP23, DUSP6, DYNLL1, EDN1, EEF1A1, EEF1B2, EEF1G, EFNB1, EGFL7, EHD4, EIF1, EIF3E, EMP1, EMP2, EMP3, ENG, ENO1, ENTPD1, EPAS1, ESAM, ETS1, F8, FABP5, FAM107A, FAM177A1, FBL, FCN3, FDFT1, FDPS, FHL1, FKBP5, FN1, FNBP1, FOS, FOSL2, FOXF1, FOXN3, FOXP1, FRYL, FSTL1, FTH1, FTL, FXYD5, FXYD6, FZD4, GABARAPL1, GALNT18, GAPDH, GATA2, GDI1, GFOD1, GHITM, GIMAP1, GIMAP4, GIMAP5, GIMAP6, GIMAP8, GJA1, GLO1, GPIHBP1, GPX1, GPX3, GSN, H1-10, H3-3B, H4C3, HEY1, HIF1A, HIF3A, HLA-A, HLA-B, HLA-C, HLA-DMA, HLA-DPB1, HLA-DRA, HLA-DRB5, HLA-E, HLA-F, HMGN1, HMGN3, HNRNPA1, HPCAL1, HSD17B11, HSD17B12, HSP90AA1, HSP90AB1, HSPA12B, HSPE1, HSPG2, HYAL2, ICAM2, ID1, ID2, ID3, IER2, IER3, IFITM1, IFNGR1, IGFBP7, IL15RA, IL18R1, IL32, IL33, IL33R, IL4R, IL7R, INPP5K, IRF2BP2, ISG15, ITGA1, ITM2A, JUN, JUNB, JUND, KANK3, KCTD12, KLF10, KLF2, KLF3, KLF4, KLF9, LAMP1, LAMP2, LDHB, LEPR, LEPROT, LGALS1, LHFPL6, LIFR, LIMS1, LIMS2, LMCD1, LMNA, LRRC32, LRRC8A, LSM7, LTBR, LY6E, LY96, LYST, MAOA, MARCKSL1, MCTP1, MDK, MEF2A, MEIS2, MGAT1, MGLL, MGMT, MGP, MIER2, MIF, MPG, MPZL2, MRPL17, MRPL33, MT-CO1, MT-CO2, MT-CO3, MT-CYB, MT-ND3, MT-ND4, MT1E, MT1M, MT1X, MT2A, MTUS1, MYC, MYL9, MYO1C, NACA, NAP1L1, NAPA, NCK1, NCOA3, NCOA7, NCOR1, NDRG4, NDUFA12, NECTIN2, NEDD9, NFKBIA, NHERF2, NHP2, NKTR, NME2, NNMT, NOTCH4, NPC2, NPM1, NPR1, NPR3, NQO1, NR3C1, NR4A1, NUPR1, OST4, OSTF1, PAK4, PAPSS2, PCBD1, PCBP1, PCDH17, PDCD6IP, PDK4, PDLIM1, PECAM1, PFDN2, PHPT1, PIM3, PIR, PLA1A, PLLP, PLPP3, PLSCR4, PLVAP, PMP22, PNP, PNPLA2, PODXL, POLR2L, PON2, POSTN, PPDPF, PPIC, PPM1D, PPP1R15A, PPP3CA, PRCP, PRDX1, PRDX2, PRDX4, PRKCE, PROCR, PRPSAP1, PRSS23, PRX, PSAP, PSMB9, PTBP1, PTGIS, PTMA, PTPRB, PTPRM, RAB13, RAB5C, RAB7A, RACK1, RAD21, RAI14, RAMP2, RAMP3, RAN, RAP1B, RASIP1, RBM3, RBMS2, RCAN1, RGS5, RHOJ, RILPL2, RIPOR1, RNF115, RNF144B, RNH1, ROBO4, RPL10, RPL10A, RPL11, RPL12, RPL13, RPL13A, RPL14, RPL15, RPL17, RPL18, RPL18A, RPL19, RPL21, RPL22, RPL22L1, RPL23, RPL24, RPL26, RPL28, RPL29, RPL3, RPL30, RPL31, RPL32, RPL34, RPL35, RPL35A, RPL36, RPL39, RPL4, RPL41, RPL5, RPL6, RPL7, RPL7A, RPL8, RPL9, RPLP0, RPLP1, RPLP2, RPN1, RPS10, RPS12, RPS13, RPS14, RPS15, RPS15A, RPS16, RPS17, RPS18, RPS19, RPS2, RPS23, RPS24, RPS26, RPS27A, RPS27L, RPS28, RPS3, RPS3A, RPS4X, RPS5, RPS6, RPS7, RPS8, RPS9, RPSA, RSL1D1, RTN4, S100A11, S100A13, S100A4, S1PR1, SASH1, SAT1, SCGB1A1, SCGB3A1, SCGB3A2, SDHD, SEC14L1, SEC22C, SECISBP2L, SELENOH, SELENOM, SELENOW, SEMA6A, SERBP1, SERF2, SERINC1, SERINC3, SERPINA1, SERPING1, SFTPA1, SFTPA2, SFTPB, SFTPC, SGK1, SH2D3C, SH3BP5, SHE, SLC25A6, SLC2A3, SLC38A2, SLC3A2, SLC44A2, SLC6A4, SLCO2A1, SLCO4A1, SMAD6, SNAP23, SNRPD1, SNRPD2, SOD2, SON, SORBS3, SOX18, SOX7, SPARCL1, SPRY1, SPTAN1, SPTBN1, SQSTM1, SRP14, SRPX, SRSF5, SSR4, ST6GALNAC3, STARD13, STARD3, STX12, STXBP6, SUN2, SYNE1, SYNPO, TAGLN2, TAMALIN, TBX3, TCF4, TCIM, TCN2, TEK, TFPI, TGM2, THBD, TIMP1, TIMP3, TINAGL1, TLE5, TM4SF1, TM4SF18, TMBIM1, TMBIM6, TMEM100, TMEM109, TMEM140, TMEM204, TMEM255B, TMEM256, TMEM35B, TMEM47, TMEM50B, TMEM70, TMTC1, TNFRSF1A, TNFSF10, TOMM5, TOX2, TPM1, TPST2, TRIM56, TSC22D3, TSHZ2, TSPAN13, TSPAN14, TSPAN7, TXNIP, TXNRD1, UGCG, UPP1, UQCRB, UQCRH, VAT1, VCL, VIM, VIPR1, VSIR, VWF, WBP2, WDR13, WNK1, YWHAH, ZBTB16, ZFP36L1, ZNF385D
Column: Table2.XLSX-Endothelial_DEGs-Unnamed_0; Table2.XLSX-Endothelial_DEGs-gene
Caption: Click here for additional data file

Genes (887): ABCA1, ABCA6, ABHD14B, ABHD5, ABL2, ACAT1, ACKR3, ACSL4, ACTA2, ACTB, ACTG1, ACTN4, ADH1B, ADH5, ADI1, ADIPOR1, ADIRF, AFF4, AGO2, AHCYL1, AHR, AIP, AKAP12, AKIRIN1, AKR1C1, ALDH1A1, ALDH1A3, ALDH2, ALDOA, AMD1, ANAPC16, ANG, ANGPT1, ANGPTL1, ANGPTL2, ANGPTL4, ANK2, ANTXR1, ANXA1, ANXA11, ANXA6, AOC3, APEX1, APOC1, APOE, APP, ARF1, ARF4, ARHGAP1, ARHGAP10, ARID5B, ARL4D, ARL6IP1, ARPC5L, ATF3, ATG101, ATP13A3, ATP1A1, ATP1B3, ATP2A2, ATP5MC2, ATP6AP1, ATP6V1B2, ATP6V1E1, B4GALT1, BACH1, BAG1, BAG3, BAIAP2, BAZ1A, BCL3, BEX3, BGN, BICC1, BLOC1S6, BMERB1, BNC2, BNIP3, BNIP3L, BRD2, BRIX1, BST2, BTG2, BTG3, BZW1, C11orf96, C12orf57, C16orf89, C1QTNF3, C1orf21, C3, C7, CALCOCO1, CALCOCO2, CALD1, CALM1, CALM2, CALU, CAMSAP2, CAP1, CAT, CBLB, CCDC80, CCDC85B, CCL2, CCN2, CCN5, CCNB1IP1, CCND2, CCND3, CCNDBP1, CCNG1, CCNI, CCT2, CCT5, CD248, CD44, CD55, CD63, CD68, CD74, CD82, CDC42SE1, CDIPT, CDK2AP2, CDKN1A, CDKN1B, CDV3, CEBPZ, CES1, CFB, CFD, CFH, CFI, CFL2, CHD1, CHMP1B, CHMP4B, CHORDC1, CHPT1, CHRDL1, CHSY1, CIRBP, CIRSR, CITED2, CKB, CLEC11A, CLIP1, CLMP, CLTB, CLU, CNN2, CNOT12, COL12A1, COL14A1, COL18A1, COL1A1, COL1A2, COL3A1, COL4A1, COL6A1, COL6A3, COL8A1, COLEC12, COTL1, COX4I2, COX7A1, COXFA4L2, CPD, CPXM1, CPZ, CRABP2, CREB5, CREM, CRIP1, CRISPLD2, CRYAB, CSNK1A1, CSNK1D, CSRNP1, CSRP1, CST3, CTDSP1, CTNNAL1, CTNNB1, CTSD, CTSH, CTSL, CXCL12, CXCL2, CYB5R3, CYCS, CYP1B1, CYP20A1, CYP4B1, DAB2, DAD1, DAPK3, DAZAP2, DBNDD2, DCAF13, DCBLD2, DCLK1, DCUN1D5, DCXR, DDIT4, DDR2, DDT, DDX21, DDX24, DDX27, DDX3X, DDX3Y, DDX5, DEPP1, DHX36, DKK3, DNAJA1, DNAJB1, DNAJC2, DNASE2, DNTTIP2, DPT, DPYSL3, DSE, DSTN, DUSP6, DYNLL1, EBF1, EEF1G, EEF2, EFHD1, EGR1, EGR3, EHD2, EIF1AX, EIF1B, EIF2S1, EIF3A, EIF3D, EIF3E, EIF3F, EIF3J, EIF4A1, EIF4A3, EIF4E, EIF4G1, EIF4G2, EIF5, EIF5A, EIF5B, ELL2, ELN, ELOC, ELOVL5, EML4, EMP1, EMP3, ENO1, EPS8, ERRFI1, ESD, ESYT2, ETF1, EXOSC4, EZR, F10, F3, FAM133B, FAM3C, FAT1, FBL, FBLN1, FBLN5, FBN1, FDFT1, FGF7, FGFR1, FHL2, FIBIN, FILIP1L, FKBP14, FKBP1A, FKBP2, FKBP4, FKBP5, FLNA, FMO2, FOSB, FOSL1, FOSL2, FPGS, FRMD6, FST, FSTL1, FTL, FUS, FXYD1, G3BP1, GADD45A, GASK1B, GDI1, GEM, GFPT2, GGT5, GHITM, GJA1, GLIPR1, GLT8D2, GLUL, GNG11, GNG12, GNL3, GNPNAT1, GOLM2, GPAA1, GPM6B, GPRC5A, GPS1, GPX3, GRINA, GRN, GRPEL1, GSN, GSPT1, GTPBP4, GUCY1B1, GUK1, GYPC, H1-0, H1-10, H2AJ, H2AX, H2AZ1, H4C3, HADHB, HAS1, HAS2, HEG1, HGF, HIF1A, HIGD1A, HIPK3, HLA-B, HLA-C, HLA-DPA1, HLA-DRA, HLA-DRB1, HMCN1, HMOX2, HNRNPA0, HNRNPAB, HNRNPF, HNRNPH1, HNRNPH3, HNRNPM, HNRNPU, HOXB2, HSD17B11, HSP90AA1, HSP90AB1, HSP90B1, HSPA1A, HSPA1B, HSPA4, HSPA5, HSPA8, HSPA9, HSPB6, HSPB8, HSPD1, HSPE1, HSPH1, HTRA3, HYCC1, ICAM1, ID1, IER2, IER3, IFI16, IFI27, IFI6, IFITM1, IFITM2, IFITM3, IGBP1, IGF1, IGF2, IGFBP2, IGFBP4, IGFBP6, IL1R1, IL32, IL6ST, ILF3, ILK, INMT, INPP1, INSIG1, INTS11, INTS6, IP6K2, IPO7, IRF1, ISCU, ISYNA1, ITGA1, ITGAV, ITIH5, ITM2A, IVNS1ABP, JAGN1, JMJD1C, JUND, KCTD12, KCTD20, KDELR1, KDM6B, KLF10, KLF3, KLF4, KLF6, KLF9, KLHDC2, KPNA4, KRAS, LAMA2, LAMB1, LAMP1, LARP4, LASP1, LDHA, LETMD1, LGALS3, LGMN, LIMA1, LITAF, LMCD1, LMNA, LMOD1, LOC102724594, LRP10, LRPAP1, LRRC59, LRRN4CL, LSP1, LTA4H, LTBP1, LUM, LURAP1L, LXN, LY6E, MAD2L2, MAF1, MAFF, MAMDC2, MAOA, MAP1LC3B, MAP2K3, MAPRE1, MARCKS, MARCKSL1, MAT2A, MAT2B, MCL1, MDH2, MEDAG, MFAP2, MFAP4, MFGE8, MGP, MICOS13, MIDN, MIF, MLLT11, MMADHC, MMP14, MMP19, MMP2, MMP24OS, MPG, MPST, MPZL1, MRC2, MRPL32, MRPS18B, MRTO4, MT-ATP8, MT-CO2, MT-CO3, MT-CYB, MT-ND1, MT-ND4L, MT-ND5, MT-ND6, MT1A, MT1E, MT1M, MT1X, MT2A, MXRA5, MYADM, MYC, MYH11, MYL12A, MYL9, MZT2B, N4BP2L2, NAA50, NABP1, NAMPT, NAPA, NDFIP1, NDRG2, NDUFS2, NDUFV1, NECTIN2, NEXN, NFE2L2, NFIB, NFIX, NFKBIA, NID1, NIFK, NIP7, NIT2, NKTR, NME1, NNMT, NOLC1, NOP16, NOP56, NOP58, NPM1, NPNT, NR2F2, NR4A1, NR4A2, NR4A3, NRIP1, NT5C, NT5E, NUCB2, NUCLEOLIN, NUDT4, NUFIP2, NUMA1, NUPR1, NXT1, OAZ1, OMD, OPTN, OS9, OSBPL9, OSMR, OSR1, OSTF1, OXA1L, P4HA1, PA2G4, PAICS, PAK1IP1, PAK2, PALLD, PAM, PAMR1, PCOLCE, PDE4D, PDE4DIP, PDGFRB, PDGFRL, PDK4, PDLIM2, PDLIM3, PDLIM4, PDPN, PEBP1, PER3, PERP, PFDN2, PFDN4, PFN2, PHLDA1, PHLDA2, PIK3R1, PIM1, PIM3, PITPNB, PLA2G2A, PLAAT4, PLAC9, PLAGL1, PLAT, PLAU, PLAUR, PLBD1, PLEKHH2, PLIN2, PLK2, PLOD1, PLP2, PLPP3, PLS3, PLSCR1, PLTP, PLXDC1, PMM1, PMP22, PMPCB, PNO1, PNPLA2, PNRC1, POLD4, POLR1C, POLR1F, PPA1, PPIC, PPM1B, PPP1CB, PPP1R12A, PPP1R14A, PPP2CA, PPP2R1A, PPP3CA, PRDX2, PRDX6, PRELID1, PRELP, PROS1, PRRC2C, PRRX1, PRSS23, PSMB4, PSMC5, PTGDS, PTGFRN, PTGIS, PTMA, PTP4A1, PTPN1, PTRH2, QSOX1, QTRT1, RAB31, RABGEF1, RAD21, RAN, RANBP2, RARRES1, RASL12, RBIS, RBM25, RBM3, RBM39, RBM8A, RBMS1, RBP1, RBPMS, RCN3, REL, REXO2, RFK, RGCC, RGN, RGS2, RHOB, RNASE4, RND3, RNF149, RNH1, RPF2, RPL17, RPL36A, RPL41, RPLP0, RPS21, RPS26, RPSA, RRBP1, RSL1D1, RSPO3, RTL8A, RUNX1, S100A10, S100A11, S100A16, S100A4, SAT1, SAT2, SCGB1A1, SCGB3A1, SCGB3A2, SCN7A, SDC4, SDCBP, SDCCAG8, SDHA, SDHD, SEC62, SELENOH, SELENOK, SELENOS, SELENOW, SEMA3C, SERBP1, SERPINA3, SERPINB6, SERPINE1, SERPINE2, SERPINF1, SERPING1, SERPINH1, SERTAD1, SET, SFPQ, SFRP1, SFTPA1, SFTPB, SGK1, SH3BP5, SH3D19, SHMT2, SLC16A1, SLC19A2, SLC20A1, SLC25A5, SLC29A1, SLC2A3, SLC39A13, SLC40A1, SLC44A1, SLC44A2, SLC4A7, SLIT3, SMARCA1, SMDT1, SMOC2, SMPDL3A, SNAP23, SNRPB, SNRPD1, SNU13, SNX9, SOCS3, SOD2, SORBS3, SOX4, SPAG9, SPARCL1, SPON1, SPSB1, SPSB3, SPTBN1, SPTSSA, SRGAP1, SRGN, SRM, SRPX, SRSF2, SRSF3, SRSF6, SRSF7, SSBP2, SSPN, ST3GAL1, STAT3, STEAP1, STEAP2, STIP1, STK17A, SULF1, SUMF2, SUN2, SVIL, SYNCRIP, SYNGR2, SYPL1, TAGLN, TALDO1, TCEAL1, TCEAL3, TCEAL4, TCEAL9, TCF21, TCP1, TENT5A, TFPI2, TGFB1I1, TGFBR2, TGFBR3, TGIF1, TGM2, THBS1, THBS2, THY1, TIMP1, TIMP2, TIMP3, TIPARP, TLE5, TLN1, TM4SF1, TMBIM1, TMED5, TMEM106C, TMEM109, TMEM119, TMEM120A, TMEM176A, TMEM176B, TMEM204, TMEM43, TMEM47, TMEM50B, TMEM70, TMEM98, TMOD3, TMSB10, TMT1A, TNFAIP6, TNFRSF12A, TNFRSF1A, TNS1, TNS2, TNXB, TOMM5, TOP1, TPBG, TPM1, TPM2, TPM3, TPM4, TPPP3, TRIB1, TRIO, TRMT10C, TSC22D2, TSC22D3, TSHZ2, TSPAN3, TSPAN8, TTC3, TUBA1B, TUBA1C, TUBB2A, TUBB4B, TUBB6, TXN, TXNIP, TYMP, UACA, UAP1, UBB, UBE2D1, UBE2N, UBXN1, UFL1, UGCG, UGDH, UGP2, UQCRC1, USP12, USP53, VCAN, VDAC2, VEGFA, VGLL3, VMP1, VPS51, WASHC4, WASL, WBP2, WDR43, WTAP, WWTR1, XBP1, YPEL3, YWHAG, YWHAZ, ZBTB16, ZC3H15, ZC3HAV1, ZFP36, ZFP36L1, ZFP36L2, ZNF593, ZNF800
Column: Table2.XLSX-Fibroblast_DEGs-Unnamed_0; Table2.XLSX-Fibroblast_DEGs-gene
Caption: Click here for additional data file

Genes (1080): ABCA3, ABCA5, ABHD2, ABI2, ACADL, ACAT1, ACAT2, ACOXL, ACSL1, ACSS2, ACYP1, ADGRF5, ADH5, ADI1, ADIRF, ADK, AGBL2, AGER, AGPAT2, AGR2, AGR3, AK1, AK7, AK8, AK9, AKAP13, AKAP14, AKAP9, AKR7A2, ALDH2, ALDH3A2, ALKBH7, ALOX15B, ALPL, AMD1, ANKRD37, ANKRD66, ANKUB1, ANXA1, ANXA2, ANXA3, APOBEC4, APOC1, APOO, APP, AQP3, AQP4, AREG, ARF1, ARHGAP18, ARHGEF1, ARL3, ARL4A, ARMC3, ARPC2, ASAH1, ASPH, ATF3, ATP11A, ATP1A1, ATP2A2, ATP5IF1, ATP5ME, ATP5MJ, ATP6V1D, ATP8A1, ATP9A, AZIN1, B3GNT8, B9D1, B9D2, BACE2, BAG1, BAIAP2L1, BAIAP3, BANF1, BASP1, BBLN, BBOF1, BCAP29, BCAP31, BCAT2, BEX2, BEX3, BFAR, BLVRB, BMP1, BMP2, BNIP3L, BPIFB1, BRI3, BTG1, BTG2, BTG3, C11orf96, C12orf75, C16orf89, C1orf21, C1orf210, C2, C21orf58, C22orf15, C3, C4BPA, C6, C6orf118, C7orf57, CA2, CABCOCO1, CACNA2D2, CADM1, CALM1, CALM2, CALML4, CAPS, CAPSL, CAST, CATSPERD, CAV1, CAV2, CBY1, CC2D2A, CCDC141, CCDC146, CCDC17, CCDC170, CCDC191, CCDC24, CCDC28A, CCDC30, CCDC34, CCDC39, CCDC60, CCDC78, CCDC80, CCN2, CCNA1, CCND1, CCND3, CCNL1, CCP110, CD164L2, CD24, CD302, CD44, CD47, CD55, CD59, CD9, CD99, CDC42, CDC42EP1, CDHR3, CDHR4, CDKL5, CDKN1A, CDS1, CEACAM6, CEBPA, CEBPD, CELF2, CENPM, CEP126, CERS2, CES1, CETN2, CFAP100, CFAP126, CFAP141, CFAP144, CFAP157, CFAP210, CFAP221, CFAP251, CFAP263, CFAP276, CFAP298, CFAP300, CFAP36, CFAP43, CFAP44, CFAP45, CFAP52, CFAP53, CFAP54, CFAP57, CFAP65, CFAP73, CFAP77, CFAP90, CFAP91, CFAP95, CFAP96, CFDP1, CFH, CFL2, CHMP5, CHP1, CHPT1, CHST9, CIB1, CIBAR2, CIMAP1B, CIMAP3, CIMIP1, CIMIP2B, CIMIP6, CISH, CITED2, CKS2, CLDN1, CLDN18, CLDN3, CLDN4, CLIC1, CLIC2, CLIC3, CLIC6, CLMN, CLSTN1, CLU, CLXN, CMIP, CMTM6, CNN2, CNTRL, COA3, COBLL1, COLEC12, COMMD6, COPRS, COPS9, COQ4, COX5B, CP, CPB2, CPD, CPM, CRACDL, CREB3L1, CREG1, CRIP1, CRIP2, CRTAC1, CSF3R, CSNK1A1, CSPP1, CSRNP1, CST6, CTBP2, CTNNB1, CTNNBIP1, CTSB, CTSH, CTSS, CTXN1, CXCL2, CYB5A, CYB5R3, CYBA, CYBRD1, CYP4X1, CYP51A1, CYSTM1, DALRD3, DBI, DCDC2B, DCPH1, DCXR, DDIT4, DDR1, DDT, DEGS2, DENND6B, DESI2, DGKH, DHCR7, DHRS3, DLC1, DLEC1, DMKN, DNAAF1, DNAAF11, DNAAF3, DNAAF4, DNAAF6, DNAH10, DNAH12, DNAH3, DNAH5, DNAH6, DNAH7, DNAH9, DNAI1, DNAI2, DNAI3, DNAI4, DNAJA4, DNAJB1, DNAJB13, DNAJC10, DNAL1, DNALI1, DNM2, DNPH1, DPCD, DPM2, DPY30, DRAM1, DRC1, DRC10, DRC12, DRC2, DRC3, DRC9, DSP, DTHD1, DTX2, DUOX1, DUOXA1, DUSP1, DUSP23, DYDC2, DYNC2H1, DYNC2I2, DYNLL1, DYNLRB2, DYNLT1, DYNLT2B, DYNLT5, DZIP3, EBP, EBPL, ECH1, ECHDC1, ECRG4, ECT2L, EEF1A1, EEF2, EFCAB10, EFHB, EFHC1, EFNA1, EGLN2, EGR1, EIF1, EIF3H, EIF5A, ELAPOR2, ELK3, ELOB, ELOVL5, EMP2, ENAH, ENDOG, ENKD1, ENKUR, ENO1, ENPP5, EPB41L5, EPDR1, ERG28, ERGIC3, ERH, ERICH3, ERP29, ESAM, ESD, ETV5, EVA1C, EZR, F3, FABP5, FADS1, FAM120A, FAM174A, FAM177A1, FAM216B, FAM229B, FAM81B, FANK1, FASN, FAT1, FBP1, FCHO2, FDFT1, FDPS, FDXR, FGF14, FGGY, FHAD1, FHDC1, FKBP2, FLOT1, FLRT3, FMO2, FMO5, FOXA1, FOXJ1, FSTL1, FTL, FTO, FUZ, FXYD3, GABARAP, GADD45B, GADD45GIP1, GALE, GAPDH, GCC2, GDF15, GET1, GGT1, GKN2, GLIS3, GLS, GLUL, GNAS, GNG12, GOLM1, GOLM2, GOLT1A, GON7, GPR162, GPRC5A, GPX4, GRAMD2B, GSN, GSTA1, GSTA4, GTF2I, H1-4, H2AJ, H3-3A, H4C3, HACD1, HACD4, HERPUD1, HHIP, HINT1, HIPK1, HMGB3, HMGCR, HMGCS1, HMGN2, HMGN3, HNRNPC, HNRNPF, HOATZ, HOPX, HPCAL1, HPN, HS3ST1, HSBP1, HSD17B4, HSD17B6, HSDL2, HSP90AA1, HSP90AB1, HSP90B1, HSPA1A, HSPA1B, HSPA5, HSPBP1, HSPH1, HYDIN, HYI, ICAM1, ID3, ID4, IDI1, IDS, IER2, IFI16, IFITM1, IFITM3, IFT172, IFT22, IFT25, IFT27, IFT38, IFT43, IFT54, IFT81, IFT88, IFTAP, IGFBP2, IGFBP5, IGFBP7, IK, IL13RA1, INSIG1, IQCK, IRF6, ITGA2, ITGB4, ITGB8, ITM2B, ITSN2, JAK1, JOSD2, JPT1, JUN, JUNB, KCTD12, KGD4, KIF21A, KIF2A, KIF3B, KIF9, KLF13, KLF6, KRT19, KRT8, KTN1, LAMB3, LAMC2, LAMP3, LBH, LCA5, LDHA, LDHB, LDLR, LDLRAD1, LENG8, LGALS1, LGALS3, LGI3, LGMN, LIAT1, LIMCH1, LIPH, LITAF, LMO7, LPCAT1, LPCAT3, LPL, LRP11, LRRC10B, LRRC23, LRRC26, LRRC34, LRRC4, LRRC46, LRRC71, LRRIQ1, LRRK2, LRTOMT, LRWD1, LSS, LTA4H, LXN, LY6E, LZTFL1, MACROD2, MALL, MAOA, MAP1A, MAP1B, MAP3K19, MAP6, MAP9, MAPK15, MAPRE3, MARCKS, MBIP, MCCC1, MDK, MDM2, MEAF6, MEGF9, METRN, METTL27, MFSD2A, MFSD6, MGLL, MGST1, MICOS10, MID1IP1, MIF, MKNK2, MLF1, MLPH, MLX, MMP28, MMP7, MNS1, MOK, MORF4L2, MORN2, MORN5, MPC1, MPC2, MPST, MRPL14, MRPL41, MRPS15, MRPS31, MS4A8, MSH3, MSI2, MSMO1, MSN, MT-ATP6, MT-ATP8, MT-CO1, MT-CO2, MT-CO3, MT-CYB, MT-ND2, MT-ND3, MT-ND4, MT-ND5, MT-ND6, MT1E, MT1X, MT2A, MTCH1, MTUS1, MUC1, MUC16, MUC4, MVD, MYADM, MYCBP, MYL6, MYL9, MYLIP, MYLK, NAMPT, NAP1L1, NAPA, NAPSA, NCOA7, NDUFA1, NDUFA3, NDUFAB1, NDUFB1, NDUFB5, NECAB3, NEK1, NEK11, NEK5, NELFE, NELL2, NET1, NFE2L2, NFIA, NFIB, NFKBIA, NFKBIZ, NHERF1, NICOL1, NKX2-1, NME5, NOP53, NPC1, NPHP1, NPM1, NPNT, NR1D1, NR4A1, NRGN, NRP2, NUCB2, NUDC, NUDT16, NUDT4, NUPR1, NWD1, OCEL1, OCIAD2, OCLN, ODAD1, ODAD2, ODAD4, ODF2L, OMG, OSBPL6, OSCP1, P3H2, P4HTM, PACRG, PALLD, PALMD, PAPOLA, PAPSS2, PARM1, PCBP1, PCM1, PCSK1N, PDIA4, PDK4, PDLIM1, PDLIM4, PDZD2, PEBP1, PEBP4, PEG10, PER1, PERP, PFDN5, PFKFB2, PFN2, PGC, PGM2L1, PHIP, PHTF1, PID1, PIERCE1, PIGA, PIM3, PIP, PIP5K1B, PKIG, PKM, PLA2G1B, PLA2G4F, PLAAT3, PLAC8, PLD3, PLEC, PLEKHA5, PLEKHS1, PLIN2, PLLP, PLPP2, PLXNB1, PLXNB2, PMM1, PNRC1, POLR2C, POLR2I, POMP, PON3, PPA1, PPDPF, PPIL6, PPP1CB, PPP1R15A, PPP1R42, PPP2R5A, PPP4R1, PRDX5, PRDX6, PRKCZ, PROM1, PRR15, PRR29, PRSS12, PRSS8, PSAP, PSD3, PSENEN, PSMA3, PTGES3, PTMA, PTPN13, PTPRF, PTPRN2, PTPRT, PTTG1IP, PXMP4, QDPR, RAB11A, RAB17, RAB31, RAB36, RABL2B, RAC1, RACK1, RAD21, RAP1A, RARRES1, RASSF7, RBM3, RBM38, RFX2, RFX3, RGS16, RGS22, RHOBTB2, RHOC, RIIAD1, RILP, RND3, RNF130, RNH1, ROMO1, ROPN1L, ROS1, RPA3, RPGR, RPL10, RPL11, RPL13A, RPL14, RPL17, RPL18, RPL19, RPL23, RPL24, RPL41, RPL5, RPL6, RPL9, RPLP0, RPS12, RPS2, RPS23, RPS27, RPS27L, RPS3, RPS4X, RPS6KA2, RPS9, RRM2B, RSPH1, RSPH3, RSPH4A, RSPH9, RUNX1, RUVBL1, RUVBL2, S100A10, S100A11, S100A14, S100A2, S100A4, SAMHD1, SANBR, SARAF, SAT1, SAXO2, SBDS, SC5D, SCD, SCGB1A1, SCGB2A1, SCGB3A1, SCGB3A2, SCPEP1, SDC4, SDR16C5, SEC11A, SEC14L1, SECISBP2L, SELENBP1, SELENOP, SELENOW, SEMA3C, SEMA4A, SERF2, SERINC2, SERPINB1, SERPINB6, SERPINF1, SERPING1, SFTA2, SFTPA1, SFTPA2, SFTPB, SFTPC, SFTPD, SH3BGRL3, SINHCAF, SIX1, SKP1, SLAIN2, SLC22A3, SLC22A31, SLC22A4, SLC25A3, SLC25A36, SLC25A5, SLC25A6, SLC27A2, SLC27A3, SLC34A2, SLC39A8, SLC3A2, SLC44A4, SLC6A14, SLC75A1, SLCO4C1, SLFN13, SLPI, SMAGP, SMIM14, SMIM22, SMYD2, SNTN, SNX25, SNX30, SOCS3, SOD1, SOD2, SOD3, SOX2, SOX4, SPA17, SPACA9, SPAG1, SPAG16, SPAG17, SPAG6, SPAG8, SPAG9, SPATA17, SPATA18, SPATA33, SPATA6, SPATS2L, SPEF1, SPEF2, SPMIP6, SPTSSA, SQLE, SQOR, SQSTM1, SREBF1, SRI, SRP14, SSB, SSBP3, SSBP4, SSH2, SSR2, SSR4, ST14, ST6GALNAC1, STARD3NL, STEAP3, STING1, STK33, STOM, STOML3, STOX1, STT3B, STX10, STYXL1, SUDS3, SUN1, SUSD2, SYNE2, SYT8, SYTL1, SYTL2, TACC1, TACC2, TACSTD2, TAGLN2, TAOK3, TAX1BP1, TBCA, TBCB, TCTN1, TEKT1, TEKT2, TEKT4, TEX9, TFCP2L1, TFF3, TFPI, TGFBR2, TIMP1, TIPE1, TKT, TLE5, TM4SF1, TM7SF2, TM9SF2, TMC4, TMC5, TMED10, TMED5, TMEM107, TMEM123, TMEM125, TMEM14A, TMEM163, TMEM176B, TMEM190, TMEM231, TMEM232, TMEM238, TMEM243, TMEM245, TMEM258, TMEM41B, TMEM59, TMEM67, TMEM87A, TMEM97, TMEM98, TMF1, TMSB10, TNFRSF19, TNFRSF21, TNFSF10, TNNC1, TOGARAM2, TP53INP1, TP73, TPM1, TPPP3, TPT1, TRADD, TRIM2, TRIP13, TSC22D1, TSC22D3, TSGA10, TSPAN1, TSPAN13, TSPAN19, TSPAN4, TSPAN6, TSPYL2, TST, TTC29, TTLL10, TTN, TUBA1A, TUBA1C, TUBA4B, TUBB4B, TUBGCP2, TUSC2, TUSC3, TXNIP, TYMP, UBAC1, UBB, UBC, UBE2H, UBL5, UBTD1, UBXN10, UBXN11, UCP2, UFC1, UGCG, UNC93B1, UQCC2, UQCR11, USP13, USP54, VAMP8, VEPH1, VIM, VMP1, VPS35, VSTM2L, VWA3B, WBP2, WDR38, WDR54, WEE1, WFDC2, WIF1, WLS, YBX3, YWHAE, YWHAH, YWHAZ, ZBBX, ZBTB16, ZC2HC1A, ZDHHC1, ZFP36, ZFP36L1, ZFP36L2, ZKSCAN1, ZMYND10, ZNF385B, ZNF428, ZNF487, ZNF706, ZNHIT1
Column: Table2.XLSX-Epithelial_DEGs-Unnamed_0; Table2.XLSX-Epithelial_DEGs-gene
Caption: Click here for additional data file

Genes (855): ABCA8, ABCC3, ABI3BP, ABO, ACAT1, ACHE, ACP1, ACSL5, ACTB, ACTG1, ACTN1, ACTR1A, ADAM17, ADCY9, ADD1, ADGRG1, ADI1, ADIRF, ADPRS, AFF4, AGER, AGR3, AK1, AKR7A2, ALDH3A2, ALDOA, ALKBH7, ANG, ANGPTL4, ANKRD1, ANXA1, ANXA2, ANXA3, ANXA4, ANXA5, APEX1, APOA1, APOL6, AQP3, AQP4, AREG, ARF1, ARF5, ARHGAP27, ARHGEF7, ARL5B, ARPC3, ASAH1, ASPH, ASS1, ATF3, ATP1A1, ATP2A2, ATP2B4, ATP5F1D, ATP5F1E, ATP5MC2, ATP5MC3, ATP6V0C, ATP6V0E1, ATP8A1, ATRAID, B2M, B3GNT8, B4GALT1, BACE2, BAD, BAIAP2, BCAP29, BCAT1, BCAT2, BCKDHA, BCL3, BEX3, BHLHE40, BICDL2, BLVRA, BLVRB, BNIP3L, BRI3, BRK1, BSCL2, BSG, BTF3, C16orf89, C5orf24, CACNA2D2, CADPS2, CALM1, CAPG, CAPN2, CAV1, CAV2, CAVIN2, CBR1, CCDC12, CCDC24, CCL2, CCN1, CCND1, CCND2, CCND3, CCNDBP1, CCNK, CCP110, CD151, CD55, CD81, CD9, CD99, CDC42BPG, CDC42EP1, CDC50A, CDHR3, CDKN1A, CEACAM6, CEP162, CEP57, CERCAM, CFH, CFL1, CHCHD2, CHD9, CIAPIN1, CISD3, CITED2, CLDN4, CLDN7, CLEC3B, CLIC3, CLIC5, CLIP4, CLK2, CMBL, CNBP, COL4A1, COL4A3, COL4A4, COMMD2, COMT, COPA, COPE, CORO1C, CORO2A, COX5A, COX5B, COX6A1, COX6B1, COX6C, COX7A2, COXFA4, COXFA4L3, CPNE3, CRIP1, CRIP2, CRY1, CRYAB, CRYZ, CSPG5, CSRNP1, CST3, CST5, CST6, CSTB, CTNNB1, CTNNBIP1, CTSE, CXADR, CXCL2, CYB5A, CYB5D2, CYB5R3, CYBA, CYBRD1, CYP2B6, CYP4V2, DAD1, DAZAP2, DBI, DCTN3, DCXR, DDT, DDX3X, DDX5, DENND3, DERA, DGCR6L, DGKD, DGLUCY, DHRS4, DKK3, DNAJB2, DOK4, DOK7, DPM2, DPM3, DPP7, DSP, DSTN, DUOX1, DUSP7, DUT, DYNLRB1, EBPL, ECE1, ECH1, EEA1, EEF1A1, EEF1G, EFNA1, EFR3B, EGLN2, EGR1, EID1, EIF1, EIF3F, EIF3I, EIF3K, EIF3L, EIF5A, EIF6, ELOVL5, EMC4, EMC6, EMP3, ENAH, ENO1, ENTREP1, EPB41L3, EPCAM, EPDR1, EPOR, ERAP2, ERLEC1, ERP27, ERP29, ERRFI1, ESAM, ESD, EVA1C, EXT1, EYA4, F11R, FAM120A, FAM135A, FAM167A, FAM174B, FAU, FBXO21, FBXO28, FHL1, FHOD1, FIS1, FKBP1A, FMO2, FN3K, FOLR1, FOS, FOSB, FRAS1, FRMD4B, FSTL1, FTH1, FTSJ1, FXYD3, GABARAP, GABARAPL2, GALK1, GCLM, GGT1, GGTLC1, GID8, GIPC1, GJA1, GLS, GLUL, GNB2, GNG5, GNPTG, GOLGA3, GOLGA8A, GPRC5A, GPRIN2, GRK3, GSPT1, GSTK1, GSTP1, GTF2I, H1-2, H2AJ, H2AZ1, H3-3A, H3-3B, HAGH, HBB, HCFC1R1, HEBP1, HIF1A, HINT1, HINT2, HINT3, HIPK3, HLA-C, HLA-DRB1, HLA-E, HNRNPA3, HNRNPU, HOOK2, HOPX, HPCAL1, HSD17B11, HSD17B4, HSD17B6, HSDL2, HSP90B1, ICE2, ID1, IER3IP1, IFNGR1, IGFBP2, IL32, IMPA2, ING4, ISG20, ITGAV, ITGB6, ITLN2, ITM2B, ITPA, ITPKC, IVD, JUNB, JUND, KAZN, KCNJ15, KCNK1, KCNT2, KCTD12, KDM2A, KDM5D, KDM7A, KHDRBS2, KLHL2, KLK11, KRT10, KRT15, KRT19, KRT8, KRT80, KRTCAP2, KRTCAP3, LAMC2, LAMP1, LAMTOR1, LAPTM4B, LBH, LDHA, LDLR, LENG8, LGALS1, LGALS3, LIMCH1, LIMS1, LIN7A, LIPH, LMNA, LMO7, LPCAT1, LPCAT4, LPIN2, LRRC23, LRRC8C, LRRFIP2, LRRN4, LSM14A, LTAP1, LTBP3, LYRM2, MACC1, MAP2K3, MAP3K14, MAST4, MAT2B, MBNL1, MBOAT2, MCL1, MDH2, MEAF6, MED23, MED30, MGMT, MGST1, MGST2, MGST3, MICALL2, MIDN, MIF4GD, MMP24OS, MMP28, MOB3A, MOGS, MOK, MPC1, MPC2, MPST, MRC2, MRPL14, MRPL18, MRPL2, MRPL33, MRPL43, MRPS18B, MRPS22, MRPS23, MRPS24, MRPS6, MS4A15, MT-ATP6, MT-ATP8, MT-CO1, MT-CO2, MT-CO3, MT-CYB, MT-ND1, MT-ND2, MT-ND3, MT-ND4, MT-ND4L, MT-ND5, MT1E, MT1F, MT1X, MT2A, MTF2, MUC15, MXD1, MYADM, MYEF2, MYL12A, MYL12B, MYL9, MYO1B, NAA20, NABP1, NACA, NAGS, NCBP2AS2, NCBP3, NCKAP5, NCOA7, NDNF, NDRG1, NDUFA12, NDUFA13, NDUFA6, NDUFAB1, NDUFB10, NDUFB11, NDUFB2, NDUFB4, NDUFB6, NDUFB7, NDUFS5, NDUFS7, NDUFS8, NDUFV2, NEDD8, NFIA, NICOL1, NOD1, NOL7, NPC2, NPEPPS, NPNT, NPR3, NR2C2AP, NR4A1, NRP2, NUDT14, NUFIP2, NUP107, NUP153, OCLN, OSBP, OSBPL7, OTUD4, OTULINL, OXLD1, PA2G4, PABPN1, PACSIN3, PALLD, PALM3, PARK7, PAWR, PCBD1, PCBP1, PDGFA, PDIA3, PDLIM1, PDLIM2, PDLIM4, PDPN, PDZK1IP1, PEBP1, PEBP4, PEF1, PEPD, PERP, PEX39, PFKFB2, PFN1, PGC, PGD, PGLS, PHB1, PHLDA2, PICALM, PIEZO1, PIGU, PIK3IP1, PILRB, PITHD1, PITPNB, PLA2G10, PLA2R1, PLEKHH2, PLK3, PLLP, PLP2, PLPP5, PLSCR1, PLXNA3, PLXNB1, PMEPA1, PMM1, PMVK, PNPLA2, PNRC1, PNRC2, POLR1D, POLR3K, PON2, PPA1, PPIA, PPIB, PPIH, PPP1CA, PPP1R11, PPP1R14B, PPP4R1, PPP4R3A, PRDX1, PRDX2, PRDX5, PRKD3, PRKRA, PRRG4, PRSS23, PRXL2A, PSD4, PSMA7, PSMB1, PSMB6, PSMD8, PSME1, PSMG2, PSMG4, PTGES2, PTGES3, PTGS2, PTP4A1, PTRHD1, PUM1, PYGL, QDPR, QRICH1, RAB25, RABAC1, RABIF, RAC1, RACK1, RAI14, RAN, RAP1A, RASAL2, RASEF, RASSF1, RASSF4, RBM25, RBM3, RBP1, RBX1, RCAN1, RDH14, RER1, RFX2, RGCC, RGP1, RGS16, RHOA, RHOB, RHOBTB3, RIMKLA, RIOK3, RIPK2, RNASE1, RNASE4, RND3, RNF213, RNF8, RNH1, RPL10, RPL11, RPL14, RPL17, RPL18, RPL18A, RPL19, RPL21, RPL24, RPL26, RPL27, RPL28, RPL29, RPL30, RPL32, RPL35, RPL35A, RPL37A, RPL5, RPL6, RPL7, RPL7A, RPL9, RPLP0, RPS13, RPS14, RPS15A, RPS18, RPS19BP1, RPS23, RPS25, RPS26, RPS3, RPS4X, RPS4Y1, RPS5, RPS7, RPUSD3, RRAGA, RSL24D1, RTF2, RTL8A, S100A13, S100A4, S100A6, SAMD4A, SAMD9L, SAP18, SARNP, SBDS, SCGB1A1, SCGB3A1, SCGB3A2, SCNN1G, SCRIB, SDC4, SDHC, SDHD, SDR16C5, SEC14L4, SEC24A, SELENBP1, SELENOK, SELENOP, SELENOW, SERPINA1, SERPING1, SESTD1, SETD7, SF3B6, SFN, SFTA2, SFTPA1, SFTPD, SFXN3, SGCE, SH3GLB2, SH3RF1, SHROOM3, SHROOM4, SIK1, SKIL, SKP1, SLC19A1, SLC25A23, SLC25A3, SLC25A4, SLC25A6, SLC38A10, SLC39A1, SLC39A8, SLPI, SMARCD2, SMARCD3, SMIM22, SMIM26, SMIM7, SNRPD2, SNRPD3, SNX18, SNX22, SNX25, SOCS2, SOD1, SOD3, SPAG1, SPARC, SPCS1, SPINT2, SPMIP8, SPRED1, SPRYD7, SPTSSA, SRI, SRP14, SRRM2, SRSF6, SSNA1, SSR2, SSR3, SSR4, STAMBP, STARD7, STAT1, STK3, STMN1, STT3B, STX11, SUMO1, SUMO2, SUSD2, SYDE2, SYPL1, SYT8, TACC2, TACSTD2, TAGLN, TAGLN2, TALDO1, TANC1, TAPBP, TARBP1, TCERG1, TFDP1, TGFA, TGFBR2, TGFBR3, THSD7A, TIMP1, TIMP3, TKT, TLE2, TLE3, TLE4, TLN1, TM4SF1, TMBIM4, TMC5, TMEM109, TMEM147, TMEM14B, TMEM14C, TMEM219, TMEM238, TMEM263, TMEM37, TMEM53, TMEM60, TMEM80, TMEM9, TMEM9B, TNFRSF10B, TNNC1, TOM1L2, TOMM20, TOMM22, TP53BP1, TP53BP2, TPGS2, TPM1, TPPP3, TPR, TRAM1, TRAPPC1, TRAPPC5, TRAPPC9, TRIB1, TRIM22, TRIM25, TSPAN13, TSPAN4, TSPO, TSR2, TSTD1, TUBA1A, TUFM, TXN, TXNDC15, TXNIP, UBA52, UBA7, UBE2A, UBE2G2, UBE2Q1, UBL4A, UBTD1, UPK3B, USP9Y, UTY, UXS1, VAMP8, VAPA, VEGFA, VKORC1L1, VMP1, VPS29, VPS37B, VPS4B, VSIG2, VSTM2L, WBP1L, WDR83OS, WEE1, WFDC2, WIF1, WRN, XAF1, XPO4, XRCC6, YBX1, YIPF5, YWHAH, ZBED1, ZBTB43, ZBTB44, ZC3HAV1, ZCCHC2, ZDHHC1, ZDHHC7, ZFP36, ZNF189, ZNF32, ZNF66
Column: Table2.XLSX-AT1_DEGs-Unnamed_0; Table2.XLSX-AT1_DEGs-gene
Caption: Click here for additional data file

Paper: PMC10704369 (part 1 of 3)
